Paper: PMC11976396
Gene lists read by software from the paper's tables and supplementary files (Rummagene). Names were converted to human gene symbols, whatever the organism studied; row order is not kept.

Column: giaf034_supplemental_file.pdf-3-Protein; giaf034_giga-d-24-00363_original_submission.pdf-21-Protein; giaf034_giga-d-24-00363_revision_1.pdf-22-Protein; giaf034_giga-d-24-00363_revision_2.pdf-20-Protein
Genes (28): SNAP25, UBASH3B, PLP1, CHGB, RPH3A, MYH10, CCN3, ACTC1, ACTA2, AQP4, GFAP, BCAS1, SLX4, ITGA8, MBP, SYT5, EEF1A2, MAST1, PRDM6, PPP2R2B, TUBB4A, ADD2, FBXL16, FN1, MRAP2, PDLIM3, BGN, SULT4A1

Column: giaf034_supplemental_file.pdf-4-Protein; giaf034_giga-d-24-00363_original_submission.pdf-22-Protein; giaf034_giga-d-24-00363_revision_1.pdf-23-Protein; giaf034_giga-d-24-00363_revision_2.pdf-21-Protein
Genes (17): TCAP, MYH7, MAG, MYBPC3, TNNT2, PPP2R2B, NPPB, S100B, CKM, ACTN2, TTN, COL9A1, NPPA, TUBB4A, ACTC1, PLN, AQP4

Column: giaf034_supplemental_file.pdf-5-Protein; giaf034_giga-d-24-00363_original_submission.pdf-23-Protein; giaf034_giga-d-24-00363_revision_1.pdf-24-Protein; giaf034_giga-d-24-00363_revision_2.pdf-22-Protein
Genes (23): KRT19, SERPINA1, PAH, RTKN2, SFTPD, AQP4, DMBT1, TNNT2, TAT, APOA1, TNNI3, FGG, PCK1, ACTA1, FGB, TNNC1, ALB, TTN, A2M, TRDN, GC, HP, SFTPC

Column: giaf034_supplemental_file.pdf-6-Protein; giaf034_giga-d-24-00363_original_submission.pdf-24-Protein; giaf034_giga-d-24-00363_revision_1.pdf-25-Protein; giaf034_giga-d-24-00363_revision_2.pdf-23-Protein
Genes (22): FBP1, NGFR, TTN, DRP2, PRX, TNNT3, ACTA1, TRDN, PMP22, FBP2, NRAP, MYBPC2, TNNT1, MBP, NEB, ADIPOQ, MPZ, NEDD4, BCAS1, KRT19, NR5A1, S100B

Column: giaf034_supplemental_file.pdf-7-Protein; giaf034_giga-d-24-00363_original_submission.pdf-25-Protein; giaf034_giga-d-24-00363_revision_1.pdf-26-Protein; giaf034_giga-d-24-00363_revision_2.pdf-24-Protein
Genes (27): CGA, LEFTY2, DSP, PEG3, PITX1, GAS1, DLK1, KRT14, KRT1, PTN, FLRT2, KRT15, DRD2, SOX9, NR5A1, IVL, KRT5, KRT2, SYT5, KRT8, PPP2R2B, PCK1, DCD, PTGDS, PTCH2, POU1F1, CHGB

Column: giaf034_supplemental_file.pdf-8-Protein; giaf034_giga-d-24-00363_original_submission.pdf-26-Protein; giaf034_giga-d-24-00363_revision_1.pdf-27-Protein; giaf034_giga-d-24-00363_revision_2.pdf-25-Protein
Genes (26): CBY2, APOA1, DCD, RUVBL2, TXNDC2, CALML5, KRT14, ALOX5AP, IVL, PKP1, DSP, KRT5, ST14, KRT2, PLK1, KRT1, TOP2A, TUBA3C, CCNA1, S100A8, TPD52L3, TREM1, CDC20, LCN2, KRT15, RETN

Column: giaf034_supplemental_file.pdf-9-Protein; giaf034_giga-d-24-00363_original_submission.pdf-27-Protein; giaf034_giga-d-24-00363_revision_1.pdf-28-Protein; giaf034_giga-d-24-00363_revision_2.pdf-26-Protein
Genes (15): TUBB4A, PSTPIP1, SULT4A1, BCAS1, SYT5, AQP4, ARRB2, HBA2, MMP9, KIF5A, CASKIN1, PPP2R2B, GFAP, RPH3A, SPI1
